Paper: PMC6028125 (part 2 of 2)
Source: Rummagene, which extracts columns of genes from supplementary tables. Genes are given as human symbols even where the study used another organism, and not in the table's order.

Column: supp_gr.226324.117_Supplemental_Table_S6.xlsx-Sheet1-Unnamed_41
Caption: Supplemental Material
Genes (70): SIX5 ATF3 POU2F2 NDUFA5 NR2C2 STAT1 FOS CREB1 EBF1 ELK1 PHF8 RBBP5 SP4 BHLHE40 TAF1 TAF7 YY1 ETS1 NRF1 E2F1 RCOR1 FOXP2 JUNB MYC MAZ FOSL1 MYBL2 JUND KDM5A TBL1XR1 PML ATF1 SRF BRCA1 TCF3 TBP HDAC1 CHD2 MXI1 MAFK ARID3A POLR2A RELA JUN HDAC8 IRF1 CTCF ZNF143 ELF1 SAP30 SIN3A FOXM1 EP300 RUNX3 GTF2F1 WRNIP1 ATF2 REST TEAD4 FOSL2 USF1 TRIM28 STAT2 RFX5 SP1 SREBF1 E2F4 TCF7L2 MAX CHD1

Column: supp_gr.226324.117_Supplemental_Table_S6.xlsx-Sheet1-Unnamed_42
Caption: Supplemental Material
Genes (81): E2F6 FOXP2 PHF8 JUND TBP REST SP2 MAZ FOXA2 CHD2 SMC3 CTCFL E2F1 GATA1 GTF2B YY1 HDAC2 MYC HNF4A STAT5A ZEB1 ATF3 ETS1 NR2F2 POLR2A GTF2F1 PAX5 TRIM28 IRF1 RFX5 STAT1 MAX MXI1 RBBP5 EP300 ELF1 EBF1 KDM5B TBL1XR1 TCF7L2 SP4 PML NFIC ZBTB7A CREB1 E2F4 RCOR1 NDUFA6 TAF1 GABPA BHLHE40 ZNF143 PBX3 RXRA CTCF TAF7 FOS CHD1 HNF4G NRF1 FOXA1 TCF12 SP1 EGR1 ELK1 HMGN3 RUNX3 RELA TCF3 RAD21 BCLAF1 MYBL2 BRCA1 SIN3A NFYB USF2 BCL3 USF1 CCNT2 NFYA UBTF

Column: supp_gr.226324.117_Supplemental_Table_S6.xlsx-Sheet1-Unnamed_43
Caption: Supplemental Material
Genes (62): RBBP5 POLR2A RFX5 ELF1 ATF1 SRF MAZ USF1 REST RAD21 TCF3 JUN FOXP2 PAX5 CHD2 POU2F2 MAX ZBTB33 EGR1 KDM5B YY1 CREB1 CCNT2 BRCA1 NFYA MXI1 SMC3 KDM5A NELFE PHF8 SPI1 NR3C1 IRF1 MYC ZNF143 ETS1 RCOR1 TAF1 PML SIX5 ATF3 USF2 GABPA JUND CHD1 ATF2 CTCF SP1 GTF2B TCF12 NDUFA7 EP300 RUNX3 MAFF RELA BHLHE40 GTF2F1 E2F6 TBL1XR1 TAF7 TBP SMARCA4

Column: supp_gr.226324.117_Supplemental_Table_S6.xlsx-Sheet1-Unnamed_44
Caption: Supplemental Material
Genes (36): ELF1 MAX E2F6 MXI1 GTF2F1 ELK1 ATF3 ZKSCAN1 MAZ CREB1 RUNX3 SIN3A NRF1 CHD2 HDAC1 SP1 IRF1 MYC MAFK FOXP2 CTCF SMC3 TBP TAF1 FOXA1 PHF8 E2F4 CCNT2 POLR2A NFYA NDUFA8 E2F1 RBBP5 SREBF1 NFYB REST

Column: supp_gr.226324.117_Supplemental_Table_S6.xlsx-Sheet1-Unnamed_45
Caption: Supplemental Material
Genes (57): RUNX3 TAF1 MAX NDUFA9 NFIC USF2 POU2F2 BHLHE40 JUND KDM5B ZNF143 PBX3 E2F6 MAZ GTF2F1 MTA3 E2F4 KDM5A TAF7 MYBL2 CHD1 SIN3A ELF1 RBBP5 EGR1 TBP MXI1 BCLAF1 STAT1 REST NRF1 PML STAT3 USF1 TEAD4 PAX5 PHF8 IRF4 ZEB1 RCOR1 RELA TCF3 CHD2 POLR2A MYC FOS TCF12 IRF1 CREB1 YY1 SIX5 EP300 ETS1 TBL1XR1 HDAC2 ZBTB33 BRCA1

Column: supp_gr.226324.117_Supplemental_Table_S6.xlsx-Sheet1-Unnamed_46
Caption: Supplemental Material
Genes (99): RAD21 CHD2 IRF4 JUND HDAC2 MAX ETS1 JUN E2F6 PAX5 MAFK FOXM1 TBP EGR1 RUNX3 TAF7 NFE2 CTCFL IRF1 KDM5B SETDB1 UBTF EP300 NFIC TRIM28 HMGN3 CBX3 FOXA1 NDUFAB1 GATA1 MEF2A ESRRA CHD1 ELK4 SRF HDAC1 NR2C2 GABPA HNF4A PHF8 PBX3 HDAC8 ZNF143 RCOR1 STAT5A JUNB RELA POU2F2 ELK1 SAP30 ZBTB33 NRF1 CREB1 BACH1 SP2 USF1 TEAD4 THAP1 BHLHE40 ATF3 ATF1 CTCF TCF7L2 YY1 HNF4G GATA2 REST BCLAF1 TBL1XR1 GTF2F1 RFX5 ZBTB7A ELF1 TAF1 SIN3A RBBP5 MYC TAL1 CCNT2 E2F4 SMC3 KDM5A WRNIP1 MYBL2 RXRA SP1 MXI1 PML POLR2A PPARGC1A ZKSCAN1 NR2F2 ARID3A FOXP2 TCF12 E2F1 MAZ SMARCB1 SIX5

Column: supp_gr.226324.117_Supplemental_Table_S6.xlsx-Sheet1-Unnamed_47
Caption: Supplemental Material
Genes (57): SP1 PHF8 EP300 PAX5 USF2 UBTF HMGN3 RBBP5 TCF12 CREB1 MAFK STAT1 WRNIP1 YY1 CHD2 SIX5 BRCA1 ZNF263 TAF7 TCF7L2 NFIC USF1 CTCF ELF1 FOXM1 MAX NDUFB1 MAZ GTF2F1 KDM5B MYC POU2F2 MAFF SAP30 TCF3 POLR2A ETS1 SMARCB1 TAL1 PML E2F1 JUND TBP TAF1 CCNT2 E2F4 FOXP2 NR2C2 RELA REST MYBL2 EGR1 BHLHE40 FOXA1 SMARCC2 CHD1 SIN3A

Column: supp_gr.226324.117_Supplemental_Table_S6.xlsx-Sheet1-Unnamed_48
Caption: Supplemental Material
Genes (56): TAF7 SP1 EP300 CCNT2 GABPA RAD21 NR3C1 ZNF143 CTCFL ZKSCAN1 E2F1 EGR1 REST TBL1XR1 THAP1 RUNX3 SMARCB1 CTBP2 SIX5 MAZ MXI1 RELA ZBTB33 RBBP5 PML NDUFB10 TBP KDM5B MYC SIN3A E2F6 CTCF TCF7L2 FOXP2 ZBTB7A POU2F2 POLR2A E2F4 SMARCC1 PAX5 IRF1 STAT1 CHD2 SMC3 NR2F2 TAF1 MAX HMGN3 JUND ATF3 ELF1 SRF YY1 PHF8 ETS1 NRF1

Column: supp_gr.226324.117_Supplemental_Table_S6.xlsx-Sheet1-Unnamed_49
Caption: Supplemental Material
Genes (38): GABPA SP2 TCF7L2 POLR2A CCNT2 TBP MXI1 ZNF143 FOS CHD1 TAF7 CREB1 ELF1 ZKSCAN1 MYC GTF2F1 SP1 MAZ E2F1 PBX3 CTCF YY1 PML REST CBX3 CHD2 PHF8 SP4 NFYA TRIM28 IRF1 EGR1 E2F4 RFX5 NDUFB11 NFYB SMC3 TAF1

Column: supp_gr.226324.117_Supplemental_Table_S6.xlsx-Sheet1-Unnamed_50
Caption: Supplemental Material
Genes (43): BRCA1 CHD2 MYBL2 MAZ HDAC2 ATF1 TBP BHLHE40 CBX3 MYC REST POU2F2 TEAD4 TRIM28 POLR2A YY1 ETS1 MAX JUN BACH1 PML FOXP2 JUND PHF8 EGR1 NDUFB2 RCOR1 TAF1 TBL1XR1 ELF1 CREB1 SMC3 IRF1 KDM5B TAF7 HMGN3 E2F1 SP1 GATA2 RFX5 ZBTB7A CCNT2 NR3C1

Column: supp_gr.226324.117_Supplemental_Table_S6.xlsx-Sheet1-Unnamed_51
Caption: Supplemental Material
Genes (69): EP300 UBTF SAP30 PBX3 TBL1XR1 ATF2 IRF4 TBP PHF8 NFIC MAZ ZBTB7A MXI1 CTBP2 EGR1 MTA3 MYC ELK1 FOXM1 E2F1 FOXA2 GABPA ELF1 IRF1 TAF1 ATF3 ZBTB33 SETDB1 TRIM28 SIN3A ZNF263 CCNT2 HDAC2 SP1 TCF7L2 ELK4 CTCF RBBP5 TEAD4 FOS RAD21 POLR2A GATA1 BCL3 MAX POU2F2 USF1 CHD2 JUND SMC3 IRF3 KDM5B CHD1 STAT5A MBD4 ETS1 FOSL2 REST NFYA E2F4 ZZZ3 CBX3 NDUFB3 YY1 NFATC1 NFYB FOXA1 SP4 HDAC1

Column: supp_gr.226324.117_Supplemental_Table_S6.xlsx-Sheet1-Unnamed_52
Caption: Supplemental Material
Genes (25): RBBP5 GTF2B MAFK POLR2A NRF1 STAT3 MXI1 KDM5B ZBTB7A EGR1 FOXM1 SP1 E2F1 MAZ PHF8 MYC CBX3 NDUFB4 MYBL2 ELK1 PML TBP YY1 RFX5 TAF1

Column: supp_gr.226324.117_Supplemental_Table_S6.xlsx-Sheet1-Unnamed_53
Caption: Supplemental Material
Genes (70): BHLHE40 FOXA1 GTF2B RELA MAFK ATF2 MXI1 IRF1 YY1 ELF1 KDM5B SAP30 SIN3A POLR2A PAX5 JUN MAFF FOXM1 NDUFB5 NFYB IRF4 POU2F2 MTA3 RCOR1 FOXP2 KDM5A TCF7L2 TAF7 STAT5A NFYA SP4 NR2F2 GABPA MYC CREB1 MAZ CHD2 ELK4 JUND SIX5 EP300 TBL1XR1 GTF2F1 PML ELK1 FOS MAX RUNX3 TAF1 SP1 SMARCB1 TEAD4 EGR1 SP2 WRNIP1 RBBP5 ZNF263 STAT1 TBP RFX5 PHF8 ETS1 E2F4 REST THAP1 CHD1 TRIM28 ATF1 ZNF143 CBX3

Column: supp_gr.226324.117_Supplemental_Table_S6.xlsx-Sheet1-Unnamed_54
Caption: Supplemental Material
Genes (66): TCF7L2 TAF1 CHD2 GABPA STAT1 BRCA1 TBP NDUFB6 KDM5A YY1 TAF7 E2F1 RXRA E2F4 REST SIN3A FOSL2 ZBTB7A MXI1 TCF3 MEF2A KDM5B POLR2A RUNX3 HDAC1 TEAD4 MAZ IRF1 ELF1 RELA BACH1 GTF2F1 NRF1 JUND PHF8 NFATC1 FOXP2 CREB1 TBL1XR1 EGR1 POU2F2 ELK4 ATF2 MYC NFIC SIX5 ETS1 EP300 PML SMARCB1 E2F6 HDAC2 RBBP5 ATF3 MAX ATF1 ELK1 WRNIP1 SP1 SRF PAX5 ZBTB33 STAT5A USF2 RFX5 FOXM1

Column: supp_gr.226324.117_Supplemental_Table_S6.xlsx-Sheet1-Unnamed_55
Caption: Supplemental Material
Genes (84): HDAC2 CTCF ZBTB7A ELK4 JUN HMGN3 TFAP2C JUND EGR1 SMARCB1 BRCA1 USF1 MAFK CHD2 FOXP2 NR2F2 RAD21 BHLHE40 RFX5 FOS GATA2 BCLAF1 ATF2 GATA3 SP1 CBX3 SIN3A PHF8 STAT1 TCF12 RELA STAT5A RBBP5 CREB1 IRF1 PML MAZ KDM5B UBTF MEF2A NFIC MYBL2 ELF1 HDAC1 REST MXI1 SIX5 CCNT2 ZEB1 PAX5 POLR2A TAF1 HDAC8 NDUFB7 TBL1XR1 TAF7 TEAD4 TBP TCF7L2 SMC3 MAX ELK1 TRIM28 GABPA NR2C2 SAP30 CTCFL E2F4 ZKSCAN1 RUNX3 TCF3 USF2 ZBTB33 FOXM1 MTA3 ZNF263 EP300 GTF2F1 YY1 MYC ZNF143 RCOR1 ETS1 SP2

Column: supp_gr.226324.117_Supplemental_Table_S6.xlsx-Sheet1-Unnamed_56
Caption: Supplemental Material
Genes (38): BCLAF1 RELA TCF12 NRF1 USF1 POLR2A RBBP5 TAF7 TCF7L2 MAX MYBL2 CHD1 IRF1 CHD2 YY1 SMARCB1 GTF2B NDUFB8 RUNX3 PML NFIC TAF1 BHLHE40 KDM5B ZBTB33 SIN3A TBP ELF1 MYC MXI1 WRNIP1 ELK1 FOXA1 E2F6 CREB1 PAX5 REST PHF8

Column: supp_gr.226324.117_Supplemental_Table_S6.xlsx-Sheet1-Unnamed_57
Caption: Supplemental Material
Genes (81): MAZ ZBTB7A HMGN3 POLR2A E2F6 EP300 SIN3A MAX GABPA RCOR1 GATA3 JUND BHLHE40 CCNT2 TFAP2A YY1 ELK4 MYBL2 TRIM28 TCF12 HDAC1 TAF7 FOSL2 SMC3 NFIC SP4 BACH1 RAD21 REST RBBP5 RUNX3 TCF7L2 PPARGC1A THAP1 TAF1 NRF1 STAT5A RELA SAP30 FOS MYC GTF2F1 GTF2B ZNF143 TFAP2C BCL3 HDAC2 MAFK PHF8 UBTF TCF3 GATA1 EGR1 PML NR2F2 NDUFB9 E2F4 ELF1 USF1 TBP MXI1 CHD2 CTCF KDM5B TBL1XR1 SP1 ZBTB33 BCLAF1 STAT2 SPI1 STAT3 ELK1 PAX5 CREB1 ETS1 E2F1 SMARCB1 POU2F2 FOXP2 IRF1 SMARCC1

Column: supp_gr.226324.117_Supplemental_Table_S6.xlsx-Sheet1-Unnamed_58
Caption: Supplemental Material
Genes (16): CHD1 SIN3A MAZ NDUFC1 FOXA2 WRNIP1 KDM5B FOXA1 E2F4 MAX TBP EGR1 ZNF263 POLR2A STAT3 PBX3

Column: supp_gr.226324.117_Supplemental_Table_S6.xlsx-Sheet1-Unnamed_59
Caption: Supplemental Material
Genes (24): PML TEAD4 KDM5B CTCF ELF1 MYC NDUFC2 GATA2 YY1 ATF1 RBBP5 SIN3A JUND GTF2F1 EP300 RCOR1 MAZ E2F1 MYBL2 POLR2A TAF1 MAX TBP SPI1

Column: supp_gr.226324.117_Supplemental_Table_S6.xlsx-Sheet1-Unnamed_60
Caption: Supplemental Material
Genes (67): MAX MAZ POU2F2 ELK4 RBBP5 TBP NDUFS1 TFAP2C NFIC BHLHE40 CHD1 SPI1 HDAC1 YY1 ETS1 SAP30 FOSL2 RELA USF1 USF2 RCOR1 SIN3A FOXP2 FOXA1 IRF1 E2F1 STAT1 TCF12 NR2C2 TBL1XR1 MYC TFAP2A POLR2A MXI1 ATF2 ELK1 CREB1 NR2F2 REST HNF4A MYBL2 EP300 ZBTB33 TAF1 TAF7 CHD2 ATF1 GTF2F1 ELF1 SP1 SIX5 PAX5 PHF8 STAT3 GABPA GTF2B TCF7L2 BCLAF1 PML RFX5 JUND E2F6 HNF4G SRF SP4 E2F4 TEAD4

Column: supp_gr.226324.117_Supplemental_Table_S6.xlsx-Sheet1-Unnamed_61
Caption: Supplemental Material
Genes (53): REST TCF3 SMARCA4 E2F6 TRIM28 STAT2 GABPA HDAC1 ELF1 TAF7 POU2F2 BRCA1 POLR2A WRNIP1 HMGN3 MYBL2 STAT5A TCF12 KDM5B PHF8 CTCF IRF1 TCF7L2 RCOR1 GATA3 BACH1 TBP YY1 RELA CHD2 MAX ZEB1 NDUFS2 ZBTB7A CTCFL GATA1 HDAC2 SIN3A GTF2F1 CHD1 PML TAF1 RBBP5 GATA2 MYC SAP30 RAD21 STAT3 E2F1 SRF SP4 MAZ NFIC

Column: supp_gr.226324.117_Supplemental_Table_S6.xlsx-Sheet1-Unnamed_62
Caption: Supplemental Material
Genes (104): NR3C1 KDM5B KDM5A EP300 GATA3 NR2C2 PML MEF2A NDUFS3 SMARCC1 TAF7 ESR1 MAX TAF1 ELK4 UBTF RXRA ELF1 E2F4 PBX3 BCLAF1 HMGN3 YY1 TBL1XR1 RCOR1 TFAP2A STAT5A ATF2 FOXP2 CBX3 SP4 SRF BCL11A CHD1 MXI1 IRF1 MYC MAFK ZNF143 SIX5 ZKSCAN1 SAP30 CCNT2 GATA1 BCL3 RUNX3 NFATC1 GABPA RBBP5 FOXA1 BATF JUND CREB1 E2F6 POU2F2 HDAC2 ATF3 REST CTCF SMC3 MYBL2 TEAD4 JUN FOXM1 STAT3 RAD21 WRNIP1 MTA3 TCF7L2 MAZ ETS1 PHF8 ZEB1 BHLHE40 TCF12 RFX5 EGR1 CTBP2 POLR2A FOSL2 PAX5 SMARCB1 TCF3 RELA ELK1 STAT1 NFIC USF1 ZZZ3 GTF2F1 SP1 CHD2 NR2F2 TRIM28 PPARGC1A TBP SREBF1 JUNB BRCA1 E2F1 SIN3A IRF4 ZBTB33 HDAC1

Column: supp_gr.226324.117_Supplemental_Table_S6.xlsx-Sheet1-Unnamed_63
Caption: Supplemental Material
Genes (50): ELF1 GATA1 PHF8 NDUFS4 REST MXI1 RAD21 THAP1 ZKSCAN1 ARID3A EP300 SIX5 POLR2A KDM5B MYC GATA3 ETS1 HDAC1 ELK1 GTF2F1 TAF7 SP4 TRIM28 TEAD4 TCF12 RELA NFIC RBBP5 GTF3C2 TBP YY1 NR2F2 KDM5A CTCF USF1 TFAP2C JUND ATF2 IRF1 ATF3 SIN3A CHD2 MAX ZBTB33 TCF7L2 TAF1 RUNX3 PML SMC3 POU2F2

Column: supp_gr.226324.117_Supplemental_Table_S6.xlsx-Sheet1-Unnamed_64
Caption: Supplemental Material
Genes (56): ELF1 ETS1 ATF1 RUNX3 GATA1 MTA3 POU2F2 GTF2B TCF7L2 HNF4A PML GTF3C2 MBD4 RCOR1 SAP30 TCF12 RFX5 ELK1 MAX MYBL2 ATF2 EP300 ATF3 RBBP5 UBTF GTF2F1 KDM5B SRF ZNF263 BHLHE40 PAX5 CHD1 CREB1 JUND TBP NDUFS5 TRIM28 TAF1 PHF8 USF1 ZNF143 TAF7 RELA MXI1 GABPA BRCA1 POLR2A YY1 SIN3A TBL1XR1 MYC IRF1 JUN REST FOXP2 NFIC

Column: supp_gr.226324.117_Supplemental_Table_S6.xlsx-Sheet1-Unnamed_65
Caption: Supplemental Material
Genes (67): REST PAX5 YY1 ELF1 THAP1 POLR2A FOXP2 SP1 RBBP5 FOXM1 RELA CHD2 E2F1 TAF1 NRF1 EGR1 MAX MYC TCF7L2 E2F6 SAP30 USF1 HMGN3 GATA3 ATF3 MAZ GTF2F1 HDAC1 NDUFS6 TCF12 FOXA2 HNF4A TBP E2F4 SMARCA4 IRF1 ETS1 TBL1XR1 KDM5B SIN3A SMARCC1 PML SIX5 NR2C2 TEAD4 CHD1 CTCF UBTF TCF3 WRNIP1 CREB1 NR2F2 SMARCB1 FOXA1 ZBTB7A USF2 JUND HNF4G MEF2C RUNX3 MXI1 MYBL2 RCOR1 CCNT2 MAFK TAF7 PHF8

Column: supp_gr.226324.117_Supplemental_Table_S6.xlsx-Sheet1-Unnamed_66
Caption: Supplemental Material
Genes (72): JUN ETS1 MAFK FOXM1 EP300 E2F6 ATF2 JUNB POLR3G BCL3 NFYB MYBL2 ATF3 THAP1 REST TBP UBTF ZNF274 RUNX3 NFIC EBF1 TCF7L2 ELK4 SIN3A CTCF E2F1 SMARCB1 RBBP5 SMC3 BHLHE40 PML JUND WRNIP1 ZNF143 RFX5 ARID3A RELA ATF1 SP4 MAZ BRCA1 MXI1 E2F4 GTF3C2 POLR3A STAT3 NR3C1 POLR2A STAT1 NRF1 TRIM28 SMARCC2 MYC TEAD4 FOSL2 ZNF263 SP1 NFYA CREB1 TBL1XR1 NDUFS7 PAX5 MAX BDP1 TCF12 HSF1 USF1 USF2 GATA2 ZBTB33 RCOR1 BRF1

Column: supp_gr.226324.117_Supplemental_Table_S6.xlsx-Sheet1-Unnamed_67
Caption: Supplemental Material
Genes (49): PHF8 MAZ PAX5 NDUFS8 SIX5 MAX GTF2F1 PML NFYB TAF7 HMGN3 FOXA1 MXI1 MYC RBBP5 SP1 BRCA1 IRF1 GABPA NFYA CREB1 E2F4 E2F1 RCOR1 SPI1 EGR1 TBP TAF1 CHD2 ELF1 IRF3 REST ARID3A KDM5B PBX3 FOXM1 SIN3A CHD1 FOS ZBTB7A HDAC1 RFX5 YY1 E2F6 RELA POU2F2 POLR2A SP2 TCF7L2

Column: supp_gr.226324.117_Supplemental_Table_S6.xlsx-Sheet1-Unnamed_68
Caption: Supplemental Material
Genes (55): FOXP2 CHD2 RCOR1 MEF2A E2F4 TCF12 TBP RELA BHLHE40 ETS1 HMGN3 SIX5 KDM5B MAZ SIN3A SPI1 TBL1XR1 JUND NDUFV2 SP4 POLR2A GATA3 GABPA TAF1 ZBTB33 CCNT2 ATF1 PHF8 EP300 NR3C1 BRCA1 IRF1 E2F6 YY1 ZNF143 PAX5 MAX GTF2F1 TEAD4 ZBTB7A STAT3 SMC3 STAT1 E2F1 MYC SP1 RBBP5 FOXA2 FOXA1 REST USF1 MXI1 EGR1 ELF1 PML

Column: supp_gr.226324.117_Supplemental_Table_S6.xlsx-Sheet1-Unnamed_69
Caption: Supplemental Material
Genes (83): POLR2A PML SP1 HDAC1 SIN3A TEAD4 TCF7L2 BCL3 GABPA ATF1 PAX5 ATF2 RUNX3 EBF1 SPI1 MYC REST CCNT2 BHLHE40 MAZ KDM5A STAT5A HMGN3 SIX5 CHD2 NFYB IRF1 GTF2F1 TAF7 SAP30 EP300 NDUFV3 HDAC8 TAL1 E2F6 E2F1 SMARCB1 ZKSCAN1 NR2F2 RBBP5 BRCA1 ZNF263 SP4 KDM5B ELK4 BACH1 YY1 GTF2B RELA TBP PHF8 SRF MAX NRF1 ATF3 MXI1 TCF3 HDAC2 POU2F2 ELF1 FOXM1 CHD1 JUND ELK1 THAP1 CTCF UBTF CBX3 ETS1 FOXP2 ZBTB7A USF1 RCOR1 STAT1 USF2 TCF12 JUN NFIC NFYA TBL1XR1 MAFK E2F4 TAF1

Column: supp_gr.226324.117_Supplemental_Table_S6.xlsx-Sheet1-Unnamed_70
Caption: Supplemental Material
Genes (39): MYC ATF3 CTCFL TBP MXI1 RAD21 CCNT2 TAF7 MAZ PML BACH1 EGR1 MAX YY1 CTCF ZBTB7A ELF1 KDM5B POLR2A SIN3A TAF1 FOXP2 NR2C2 MAFK NRF1 REST PHF8 SDHA E2F6 ZNF143 GABPA RCOR1 E2F1 E2F4 SP4 SMARCC1 CHD2 IRF1 JUN

Column: supp_gr.226324.117_Supplemental_Table_S6.xlsx-Sheet1-Unnamed_71
Caption: Supplemental Material
Genes (52): NR2C2 ELK4 RUNX3 MYC ZNF143 ATF2 MAX CCNT2 NRF1 CREB1 USF2 TBL1XR1 STAT3 BHLHE40 YY1 SRF NFYB TBP POLR2A IRF1 E2F6 HDAC2 CHD1 SAP30 SDHB EP300 FOXP2 USF1 CHD2 EGR1 ELK1 RBBP5 REST JUND BACH1 TAF1 NR2F2 E2F4 PHF8 MXI1 MAZ SP1 SIN3A TCF7L2 PAX5 SPI1 RELA GABPA HMGN3 RFX5 ELF1 E2F1

Column: supp_gr.226324.117_Supplemental_Table_S6.xlsx-Sheet1-Unnamed_72
Caption: Supplemental Material
Genes (70): BCL3 ZBTB7A NFIC ELK4 EGR1 GTF2F1 E2F4 NR2F2 GTF2B BHLHE40 MXI1 SDHC IRF1 ETS1 ELK1 YY1 KDM5B E2F1 SP1 HDAC1 CHD2 USF2 POU2F2 USF1 ATF3 MAZ MAX CBX3 NR3C1 FOXM1 TBP HMGN3 BRCA1 ATF1 STAT1 MYC PML RELA THAP1 CREB1 CCNT2 JUND REST ELF1 RFX5 EP300 TAF7 SIN3A SRF MYBL2 SIX5 TAF1 SMARCB1 KDM5A FOSL2 IRF4 RBBP5 TCF3 E2F6 CHD1 HDAC2 SPI1 PHF8 JUN RCOR1 PAX5 POLR2A FOXP2 GABPA TFAP2C

Column: supp_gr.226324.117_Supplemental_Table_S6.xlsx-Sheet1-Unnamed_73
Caption: Supplemental Material
Genes (74): MXI1 E2F4 BHLHE40 SP1 TBL1XR1 EP300 CHD2 CTCF SP2 NR2F2 NFIC PHF8 ZNF263 CBX3 JUNB WRNIP1 FOS TEAD4 ETS1 MYBL2 RELA POU2F2 SIN3A E2F6 HMGN3 FOXA1 MAX GABPA CREB1 RBBP5 SPI1 EGR1 GATA3 SDHD ELK1 TAF7 BCL3 RUNX3 TBP SIX5 FOXM1 SRF MYC HDAC1 SAP30 GTF2F1 TCF7L2 YY1 ELF1 JUND RAD21 REST PAX5 FOXP2 ELK4 FOXA2 STAT1 KDM5B NR2C2 TFAP2C IRF1 TCF12 USF1 KDM5A TRIM28 USF2 TAF1 NRF1 CHD1 ATF2 UBTF MAZ POLR2A PML

Column: supp_gr.226324.117_Supplemental_Table_S6.xlsx-Sheet1-Unnamed_74
Caption: Supplemental Material
Genes (53): GTF2F1 TBP UQCR10 SP1 ESR1 CTCF E2F4 CREB1 PML BRCA1 SIX5 TAF7 ZNF143 ZBTB33 EGR1 ETS1 NFYB GABPA TBL1XR1 CHD2 WRNIP1 USF1 IRF1 MYC MAX NRF1 HNF4A KDM5B POLR2A SIN3A CHD1 YY1 TFAP2A RAD21 REST JUND ELF1 FOXP2 ELK1 MXI1 ZEB1 RBBP5 TAF1 TFAP2C MAZ NR2C2 POU2F2 PHF8 HNF4G RCOR1 EBF1 ATF1 RELA

Column: supp_gr.226324.117_Supplemental_Table_S6.xlsx-Sheet1-Unnamed_75
Caption: Supplemental Material
Genes (73): ATF3 E2F4 SMARCC2 MYC USF2 CCNT2 HDAC1 RFX5 MAZ GABPA FOXP2 MYBL2 ETS1 CBX3 EP300 CTCF WRNIP1 HNF4G BACH1 HMGN3 SMC3 RBBP5 HNF4A FOS POLR2A TAF1 CHD2 SMARCC1 BRCA1 ZNF143 BCLAF1 USF1 PBX3 JUND SAP30 E2F6 FOXA1 TBP NRF1 FOXM1 MAX ATF2 ELF1 HDAC2 RCOR1 ELK1 YY1 CHD1 RELA KDM5B ZNF263 EGR1 GTF3C2 GTF2F1 UQCR11 IRF1 TEAD4 FOXA2 SIN3A UBTF RAD21 SP1 NFYA PML SP4 PAX5 MXI1 REST ZKSCAN1 RUNX3 TBL1XR1 NFYB PHF8

Column: supp_gr.226324.117_Supplemental_Table_S6.xlsx-Sheet1-Unnamed_76
Caption: Supplemental Material
Genes (49): TAF1 NRF1 ATF1 YY1 POU2F2 JUND ZBTB7A GTF2F1 RELA PHF8 EP300 GTF2B RFX5 TEAD4 CREB1 TCF7L2 FOS REST BHLHE40 UQCRB MAX FOXP2 E2F1 FOXA1 IRF1 BRCA1 HDAC8 MAFK SIN3A CHD2 E2F4 EGR1 MXI1 FOSL2 MAZ TBP PML POLR2A RBBP5 ELK1 TAF7 TBL1XR1 HSF1 RCOR1 KDM5A CBX3 ATF2 ZNF143 MYC

Column: supp_gr.226324.117_Supplemental_Table_S6.xlsx-Sheet1-Unnamed_77
Caption: Supplemental Material
Genes (43): MAX POU2F2 SIN3A ELF1 PHF8 UQCRC1 RELA YY1 CBX3 ZNF143 SMC3 PML ZNF263 E2F1 CTCF E2F4 TAF1 KDM5B GTF2F1 KDM5A RCOR1 IRF1 EGR1 REST PAX5 RAD21 SMARCB1 TBP MEF2A SIX5 MYC POLR2A E2F6 FOXP2 BACH1 NR3C1 MXI1 NRF1 RBBP5 RUNX3 HMGN3 TAF7 CTCFL

Column: supp_gr.226324.117_Supplemental_Table_S6.xlsx-Sheet1-Unnamed_78
Caption: Supplemental Material
Genes (44): JUND TEAD4 RBBP5 PHF8 E2F6 PML ATF3 ELF1 SRF FOXP2 POU2F2 NR3C1 YY1 REST NRF1 MAX ATF1 EP300 E2F1 MYC E2F4 USF2 TBP MAZ USF1 HMGN3 ELK1 TAF7 ZEB1 CCNT2 IRF1 UQCRFS1 ZBTB7A TBL1XR1 POLR2A TAF1 PAX5 SIX5 CTCF CHD2 GABPA CREB1 SP1 MXI1

Column: supp_gr.226324.117_Supplemental_Table_S6.xlsx-Sheet1-Unnamed_79
Caption: Supplemental Material
Genes (82): POLR2A TEAD4 SAP30 MAFF SRF FOXA1 YY1 TBP CHD1 TAF1 RELA HDAC1 FOXM1 MYC GTF2B TRIM28 BHLHE40 KDM5B TCF12 HDAC8 SIN3A GABPA RUNX3 THAP1 ARID3A GATA1 MAFK UBTF CTCFL MAX ETS1 TCF7L2 IRF1 UQCRH BCLAF1 REST MEF2A SP1 JUN E2F4 BRCA1 FOSL2 E2F1 TFAP2A PHF8 SPI1 ELK4 USF1 SIX5 ATF3 MYBL2 MAZ RCOR1 ZNF143 FOXP2 TAF7 ELK1 EGR1 ELF1 USF2 GATA2 POU2F2 PAX5 EP300 NFIC SMC3 JUNB MXI1 CHD2 TBL1XR1 SP4 JUND TFAP2C ZBTB7A PML STAT1 CTCF RBBP5 FOS CCNT2 SMARCC2 HMGN3

Column: supp_gr.226324.117_Supplemental_Table_S6.xlsx-Sheet1-Unnamed_80
Caption: Supplemental Material
Genes (75): TAF7 MYC STAT2 FOS POLR2A CBX3 BHLHE40 ELF1 E2F1 CTCF ATF1 TCF3 SMC3 RCOR1 FOXP2 YY1 RELA ELK4 ARID3A BRCA1 GATA3 MEF2A PHF8 KDM5B TCF12 ZNF143 HDAC1 ZNF263 ATF2 JUND SIN3A JUN EGR1 FOXA1 HMGN3 FOSL2 IRF1 GABPA TCF7L2 ZBTB7A SP4 EP300 RAD21 POU2F2 TEAD4 SP1 MTA3 CHD1 MAZ E2F6 HNF4A MAFF MYBL2 ZKSCAN1 MXI1 ATF3 TBP UQCRQ REST E2F4 TBL1XR1 PAX5 RFX5 USF1 STAT3 NFIC SREBF1 MAX GTF2F1 TAF1 CREB1 CHD2 SIX5 ELK1 UBTF

Column: supp_gr.226324.117_Supplemental_Table_S3.xlsx-Sheet1-Supplemental_Table_S3_Sub-division_of_OXPHOS_structural_genes_into_the_four_expression_correlation_clusters
Caption: Supplemental Material
Genes (67): NDUFAB1 COX6B1 NDUFB10 COX7B UQCRFS1 NDUFB5 ATP5F1D UQCRC2 NDUFV2 ATP5MK NDUFC1 NDUFA8 NDUFB7 UQCR10 ATP5F1C ATP5MG NDUFS2 NDUFV3 COX5A ATP5MJ NDUFB4 NDUFA1 NDUFB1 UQCRH UQCRQ NDUFA10 COXFA4 COX6C NDUFA6 NDUFS5 ATP5PF CYC1 ATP5PO COX5B UQCRB COX8A ATP5F1A NDUFB8 ATP5ME SDHA NDUFB11 NDUFA9 ATP5PD NDUFB9 NDUFA12 NDUFV1 UQCR11 NDUFB3 NDUFB2 NDUFS7 ATP5MC3 NDUFS6 NDUFA7 NDUFA5 ATP5MF NDUFA3 NDUFS3 ATP5F1B UQCRC1 NDUFS8 COX7C ATP5MC1 SDHB COX4I1 NDUFA13 NDUFB6 NDUFA2

Column: supp_gr.226324.117_Supplemental_Table_S3.xlsx-Sheet1-Unnamed_1
Caption: Supplemental Material
Genes (13): MT-ND2 MT-ND6 MT-ND4L MT-CYB MT-CO2 MT-ATP6 MT-ND1 MT-ND4 MT-ND5 MT-CO3 MT-CO1 MT-ATP8 MT-ND3

Column: supp_gr.226324.117_Supplemental_Table_S3.xlsx-Sheet1-Unnamed_2
Caption: Supplemental Material
Genes (9): SDHC ATP5F1E NDUFC2 NDUFA11 SDHD ATP5IF1 COX7A2 ATP5MC2 NDUFS4

Column: supp_gr.226324.117_Supplemental_Table_S3.xlsx-Sheet1-Unnamed_3
Caption: Supplemental Material
Genes (9): COX7A2L COX6A2 ATP5MGL COX8C COX7A1 COX7B2 COX6B2 COX6A1 COX4I2
